Paper: PMC8637278
Gene lists read by software from the paper's tables and supplementary files (Rummagene). Names were converted to human gene symbols, whatever the organism studied; row order is not kept.

Column: DataSheet_1.docx-0-Unnamed_0
Caption: example of the extrapolation from serological HLA-DR to high-resolution HLA-DRB1 typing is provided in **Supplementary Table 1**  Click here for additional data file
Genes (5): HLA-A, HLA-B, HLA-C, HLA-DQB1, HLA-DRB1
